Paper: PMC10317967
Gene lists read by software from the paper's tables and supplementary files (Rummagene). Names were converted to human gene symbols, whatever the organism studied; row order is not kept.

Column: 12276_2023_1005_MOESM1_ESM.pdf-7-gene; 12276_2023_1005_MOESM1_ESM.pdf-7-symbol
Caption: who answered the above irritability question were included in the analysis (cases, n = **1**)  Supplementary Information
Genes (9): CFAP119, HSD3B7, KAT8, KDM7A, PRSS36, SETD1A, STX1B, STX4, VKORC1

Column: 12276_2023_1005_MOESM1_ESM.pdf-8-ENSG00000178226; 12276_2023_1005_MOESM1_ESM.pdf-8-PRSS36
Caption: who answered the above irritability question were included in the analysis (cases, n = **1**)  Supplementary Information
Genes (15): ARHGAP27, ARL17A, CFAP119, CRHR1, FMNL1, HSD3B7, KANSL1, KAT8, LRRC37A, LRRC37A2, NMT1, PLEKHM1, PRSS36, SPPL2C, STX4

Column: 12276_2023_1005_MOESM1_ESM.pdf-9-ENSG00000225190; 12276_2023_1005_MOESM1_ESM.pdf-9-PLEKHM1
Caption: who answered the above irritability question were included in the analysis (cases, n = **1**)  Supplementary Information
Genes (11): ARHGAP27, ARL17A, CRHR1, FMNL1, KANSL1, LRRC37A, LRRC37A2, MAPT, NSF, PLEKHM1, SPPL2C

Column: 12276_2023_1005_MOESM1_ESM.pdf-10-ENSG00000177238; 12276_2023_1005_MOESM1_ESM.pdf-10-TRIM72
Caption: who answered the above irritability question were included in the analysis (cases, n = **1**)  Supplementary Information
Genes (8): CFAP119, HSD3B7, INO80E, KAT8, PRSS36, RNF40, STX4, TRIM72

Column: 12276_2023_1005_MOESM1_ESM.pdf-11-ENSG00000169592; 12276_2023_1005_MOESM1_ESM.pdf-11-INO80E
Caption: who answered the above irritability question were included in the analysis (cases, n = **1**)  Supplementary Information
Genes (8): CFAP119, HSD3B7, INO80E, KAT8, PRSS36, STX4, TRIM72, ZNF668

Column: 12276_2023_1005_MOESM1_ESM.pdf-12-ENSG00000167397; 12276_2023_1005_MOESM1_ESM.pdf-12-VKORC1
Caption: who answered the above irritability question were included in the analysis (cases, n = **1**)  Supplementary Information
Genes (9): CFAP119, HSD3B7, INO80E, KAT8, PRSS36, STX4, TRIM72, VKORC1, ZNF668

Column: 12276_2023_1005_MOESM1_ESM.pdf-13-ENSG00000196118; 12276_2023_1005_MOESM1_ESM.pdf-13-C16orf93
Caption: who answered the above irritability question were included in the analysis (cases, n = **1**)  Supplementary Information
Genes (6): EDEM2, INO80E, NCOA6, PRSS36, TCF4, TRIM72

Column: 12276_2023_1005_MOESM1_ESM.pdf-90-Unnamed_7
Caption: who answered the above irritability question were included in the analysis (cases, n = **1**)  Supplementary Information
Genes (17): ANKRD44, DARS2, FNDC3A, GSDME, LEMD2, ME1, MRPS33, NMUR2, PIGC, POMZP3, PRSS35, RABGAP1, SERPINC1, SF3B1, SSBP2, UPK3B, ZP3

Column: 12276_2023_1005_MOESM1_ESM.pdf-91-Unnamed_2
Caption: who answered the above irritability question were included in the analysis (cases, n = **1**)  Supplementary Information
Genes (23): ARHGAP9, B3GAT1, BTBD1, C15orf40, COG8, CUL4A, EEF1AKMT3, FURIN, HAS3, KCNJ6, MBD6, MED24, NIP7, PDF, PROZ, PTGDR, RTN4RL1, SNTB2, TERF2, TRMT2A, UTP4, VPS4A, ZDHHC8

Column: 12276_2023_1005_MOESM1_ESM.pdf-148-Unnamed_5
Caption: who answered the above irritability question were included in the analysis (cases, n = **1**)  Supplementary Information
Genes (16): CRB1, FNDC3A, FOXE3, GAL, IKBKG, ITPRIPL1, MADD, NEGR1, PDZK1, PRMT6, PSEN2, PTGDR, RPL31, STX6, TAL1, XK

Column: 12276_2023_Article_1005.nxml--Nearest_genes
Caption: A total of **1**  Summary of the lead SNPs in the 15 loci associated with irritabilityRP11-89K21.1PLCL1LINC00461FBXL17AUTS2KDM7AMSRARP11-586K2.1C9orf171SETD1ACRHR1,RP11-105N13.4RNU6-408PTCF4CDH7NCOA6, TP53INP2
Genes (9): AUTS2, CDH7, CFAP77, FBXL17, KDM7A, MSRA, PLCL1, SETD1A, TCF4
